Paper: PMC10799841
Gene lists read by software from the paper's tables and supplementary files (Rummagene). Names were converted to human gene symbols, whatever the organism studied; row order is not kept.

Column: 12672_2024_Article_867.nxml-Table_1-Targets
Genes (8): IL6 VEGFA MT-CO2 HGF CXCL5 IL10 EGF STAT3
